Paper: PMC2697644
Gene lists read by software from the paper's tables and supplementary files (Rummagene). Names were converted to human gene symbols, whatever the organism studied; row order is not kept.

Column: 1471-2105-10-S6-S20.nxml--Gene
Caption: "Find genes functions" procedure for miR-21 from all 5 databases are shown in Table **3**  Functions of the common target genes of mir_21 from 5 databasesNFIBC4orf16RASA1STAG2NTF3CHD7
Genes (6): AP1AR, CHD7, NFIB, NTF3, RASA1, STAG2
